Gene lists read by software from the paper's tables and supplementary files (Rummagene). Names were converted to human gene symbols, whatever the organism studied; row order is not kept.

Genes (43): SLMAP OTUD4 DDX1 LSM6 ZBED4 RB1 GADD45GIP1 RBM14-RBM4 ERCC2 IBA57 CDC5L NR4A3 NUDT7 SLC35H1 ZNF549 PITPNC1 ZNF350 TMEM208 ZNF331 CHSY3 TWF1 FAIM KDM5C IFT43 BTBD2 RASSF1 EMP2 ERGIC3 COL6A5 NECAP2 PET100 CMTM6 NHERF2 ABAT RPP25L CZIB THUMPD1 ICE2 SPOCK3 ZNF334 TRIM27 WDR53 SNRK
Column: 7945884.f3.pdf-111-ENSG00000236989
Caption: Table S3: information for the RNA-seq of dBET57 in this study  Click here for additional data file

Genes (48): METTL4 CFAP61 HLCS PRKAR2A NPIPB2 TTC3 SYTL2 PCDHA10 UBR5 LPAR2 PCYT2 PFDN5 SEC31A RNPC3 RNF185 FAABTP C1orf122 DPYS POLR3C PDLIM4 MECR GNAZ PIGW RPL36 GPR107 CENPX ABCB10 EIF4G3 ATAD5 CAMKK2 KLHL28 DYNC2I2 STIL AMOT ZNF703 STK38 SNAP91 PCED1A DNASE1L1 ZNF732 CNDP2 ADRA2C PRPF38B TFB1M ZNF84 BFAR MRPL34 TRAIP
Column: 7945884.f3.pdf-112-ENSG00000106785
Caption: Table S3: information for the RNA-seq of dBET57 in this study  Click here for additional data file

Genes (49): KPNA3 HIVEP3 PI4KB TNFAIP2 NDUFA1 POLA1 KLKB1 NGLY1 PIKFYVE HPDL ZNF148 NPRL3 QDPR XPNPEP2 ADSS2 ZNF844 ZUP1 PPM1D TAF1 RAB6A STAMBP PFDN1 HPCAL1 ADHFE1 RGS10 RBM19 TAPT1 PIGS ADAR GABARAPL2 MAP7D3 HARBI1 CHMP2B CABP1 CCNE1 RBM28 TMEM178A IL13RA1 GGCX STOML2 NDRG1 DORIP1 HDAC1 UGGT1 VPS8 TTLL1 TECPR2 RFC1 NMU
Column: 7945884.f3.pdf-113-ENSG00000251192
Caption: Table S3: information for the RNA-seq of dBET57 in this study  Click here for additional data file

Genes (51): OSBPL7 C7orf25 TMEM151B MAPK8IP2 CDV3 ANXA4 DLX3 GLMN TVP23C YPEL3 PCDH12 GZF1 MRPS5 NOS1AP NPEPPS DHRS11 TRAPPC10 LIPT2 ZNF322 PRR7 TAF15 PITX1 NBAS BACC1 CDK11A RIC3 PEG3 GOLGA8N LTBP4 AP5M1 PSMA5 ALDH18A1 PCK2 FZD8 NHLH1 GSK3B MMP28 ETV3 RIGI CHAF1A GALNT11 TMCC2 GPHN MARCHF6 PRIMA1 RAB8A KDM7A XRCC3 TOE1 CRAT GLT1D1
Column: 7945884.f3.pdf-114-ENSG00000149187
Caption: Table S3: information for the RNA-seq of dBET57 in this study  Click here for additional data file

Genes (46): QTRT1 INTS5 IRF3 SRF TEAD4 PIGB UGCG CLTRN ETV4 FBXW11 CNST RBBP5 BANP CDK9 LMO4 RNF13 TRAM2 LRIF1 CCDC85B SLC10A7 TRPM7 AGPAT5 DDX27 PEX11B RAB5IF RABAC1 RAB40B TMOD3 NUDT12 MCU CACTIN NSF CLBA1 ARHGAP9 ZNF471 SPON1 HSPD1 SYMPK UQCR11 TTC27 TRAPPC6A PACSIN2 ZMIZ2 DIS3L RNF175 ASB1
Column: 7945884.f3.pdf-115-ENSG00000107372
Caption: Table S3: information for the RNA-seq of dBET57 in this study  Click here for additional data file

Genes (47): ZNF354A OGFOD3 ERP44 CCND3 SLC18A3 SUPT3H PIDD1 AXIN1 ARL3 CALML4 MLKL PARS2 PRTFDC1 DPYSL3 ZNF880 GTF3C4 SANBR HOXD10 TRPC1 NAA10 SLX9 LIMD1 SCRN1 DHRS13 ST3GAL3 AMER1 PLA2G12A GIT1 AMD1 HOOK2 OSGEPL1 ZNF708 CDC34 TST NUP50 FAAP100 GNB1L BBS12 FN3K WDR90 DRC3 ATAD2B EIF2B4 INTS11 RNLS WAS CORO1B
Column: 7945884.f3.pdf-116-ENSG00000271252
Caption: Table S3: information for the RNA-seq of dBET57 in this study  Click here for additional data file

Genes (46): PHC2 RBP1 ADORA2B MAGEH1 SCAF11 ZNF626 TNIP2 COG1 DCUN1D2 ZNF165 TRUB1 PGM2 MARK4 TIMP3 DKC1 TMEM70 NPAT SIPA1L3 AAMP MED14 CMC4 RAB4A ARK2N MSL3 NDUFAF2 SLC67A2 KIF24 LACTB PPP5C TSPYL5 MBD1 SPIRE1 MEX3D TBC1D10A APEX2 MARCHF2 KLHDC8A STAG1 MKLN1 SMG9 TCEANC2 LTO1 LAMTOR5 ZNF736 YIPF2 NFE2L3
Column: 7945884.f3.pdf-117-ENSG00000125870
Caption: Table S3: information for the RNA-seq of dBET57 in this study  Click here for additional data file

Genes (48): GBGT1 LRRN2 GART ZNF589 UNC13B NR0B2 TBC1D10B CCDC87 ASMTL MTHFR ATG9B PES1 SCNN1D MLH1 ERRFI1 WDR18 CLINT1 MGST3 TTC4 PTPN18 ZFAND4 PRKAB1 GNPDA1 CRY1 MBTPS1 MSANTD2 PROK2 RAB39B RPL7 BBS7 AGAP4 ARL4C GNG3 GNL3L GLOD4 PIGH LMAN2 SF3A2 TMEM220 TBC1D2B ZNF443 NPIPA1 VMAC STARD3NL HSD17B10 TMEM259 CYSTM1 SLIT1
Column: 7945884.f3.pdf-118-ENSG00000165219
Caption: Table S3: information for the RNA-seq of dBET57 in this study  Click here for additional data file

Genes (45): MPRIP RETREG2 KREMEN1 RAC1 CORO2B TRMT44 TYK2 MRPL53 MLEC TAB3 ZC3H12B CRAMP1 ORC2 GOLGA7 MMP16 KIAA2013 TSNARE1 PUS1 MRPS27 SNRNP70 ARHGEF33 GOLGA8O ANAPC4 SERBP1 ACP6 CHKA NDUFAF1 NRG3 ZFP36 DPH5 SEMA4C MPP3 POU2F1 RAC2 CCDC102B XXYLT1 SEC61A2 SLC25A37 ZNF630 SRCIN1 CHRM1 HACL2 RFLNB ABHD13 ZSCAN32
Column: 7945884.f3.pdf-119-ENSG00000137338
Caption: Table S3: information for the RNA-seq of dBET57 in this study  Click here for additional data file

Genes (44): CEACAM19 GMCL1 VAMP4 SCML1 MMADHC FBXO33 RC3H1 TMEM222 CHCHD6 PLPPR3 HK3 NEK3 PHACTR4 ANKRD42 PSMA6 RIOK2 MAP1S TRIM45 POC1A SPSB4 AADAT COQ7 JAM2 FAM53A ACVR1B C12orf43 RTF2 N4BP2L1 IBTK AK6 TGFB1I1 DTYMK C2CD2 ST3GAL5 IGDCC3 CFAP70 GPBP1L1 MED9 FBXL7 RAPGEFL1 RABGGTA PKM BBS2 ARL6IP6
Column: 7945884.f3.pdf-120-ENSG00000103599
Caption: Table S3: information for the RNA-seq of dBET57 in this study  Click here for additional data file

Genes (45): GFOD2 TEN1 AK2 NCOA3 RARB PEX6 AP2M1 ARHGEF9 EXOSC3 TMEM14C C1orf50 ACYP1 IQCC NIBAN2 ZBTB18 SHANK3 RPUSD3 TMEM147 IWS1 SPPL3 SLC60A2 BLCAP IRF7 CPNE8 NBPF3 FSAF1 DENND2C MTLN PACS2 PPARD CEP63 C12orf60 MAP4 GTF2F2 SLCO2B1 BAZ1B KHDRBS3 ABHD4 THAP1 DNAL1 RBM23 ZNF273 DOCK7 ZNF20 SLC39A7
Column: 7945884.f3.pdf-121-ENSG00000109089
Caption: Table S3: information for the RNA-seq of dBET57 in this study  Click here for additional data file

Genes (47): ARID1A NUTM2A SLC4A8 FAHD2A PCDHA3 LDB3 DCAF8 PHF12 MPHOSPH6 SPSB2 DDB2 GPC1 FBXO24 PIP5KL1 NFX1 UTP4 GCC2 PARP6 HEATR6 MACF1 MAGEE1 KCND1 ESPL1 INTS4 MSRA IFT81 RPLP0 FAM53C SNRPF PANX2 PDK1 DECR2 MTHFD2L MEAF6 MRPL45 TMEM102 ETHE1 STAU2 SLC26A6 NHERF1 IRGQ CELF6 NCOA5 XKR5 IRF2 CARMIL3 SATB2
Column: 7945884.f3.pdf-122-ENSG00000168092
Caption: Table S3: information for the RNA-seq of dBET57 in this study  Click here for additional data file

Genes (42): ZER1 B4GAT1 ZNF578 PUM1 PDLIM1 HIKESHI SYCP2 VRK3 TMEM45B DYNC1H1 RNF157 COQ3 TPR SLC25A20 BFSP1 THOC3 SLC35A4 TAF11 SGMS1 DGKK DNAH10 NUDT22 FBXL15 DNAJA2 TCF7L2 LACC1 THUMPD3 BAG5 SENP7 APOC1 IPO9 ATG4C TLCD5 SAP18 UBE2B FAM133B BOLA1 PABPN1 TBCCD1 ATP5PO HACD3 LRCH4
Column: 7945884.f3.pdf-123-ENSG00000115241
Caption: Table S3: information for the RNA-seq of dBET57 in this study  Click here for additional data file

Genes (43): DPH2 RLIM TRAK2 UEVLD HCFC1R1 PIGT DCAF17 KIAA0408 CERT1 BRD3 GALK1 NEURL1B ITGA4 BCHE MFSD11 AP3D1 SNRPA1 MORC3 DDX19A TARS3 POR NSUN3 H4C12 CMIP SLC25A30 DOT1L ANO7 ARHGEF12 ALYREF DCTN2 OPRL1 R3HDM4 FABP3 MNMIP1 DPY19L3 BABAM1 WDR20 REL BCL7B TRMT10C ZNF772 VPS72 BRCC3
Column: 7945884.f3.pdf-124-ENSG00000198363
Caption: Table S3: information for the RNA-seq of dBET57 in this study  Click here for additional data file

Genes (45): TENT2 ITGA5 SAP130 MOB3A ROR1 MDC1 CYRIA TCEANC HERPUD2 ZWILCH GATD3 PCGF5 GPR19 ADAM11 DDHD1 EIF3CL CHTOP RCC1 NPIPB5 UBAC2 LEMD2 LRIG3 AKR1C1 NOP56 OSBPL1A SH3BGR MSH5 ADSL SSH3 FURIN DENND11 UTP6 ZRANB3 PMP22 ZNF354C EIF6 EXOG PTDSS1 GXYLT2 PSMB3 SUOX SLC44A5 NUDT6 ALDH9A1 RNASEL
Column: 7945884.f3.pdf-125-ENSG00000189369
Caption: Table S3: information for the RNA-seq of dBET57 in this study  Click here for additional data file

Genes (46): C11orf68 ADGRB2 PCGF3 DNAJA1 BRI3 YIF1B ZSWIM1 RTCA C1QTNF6 HIP1 AK3 RAB3C PCLO R3HCC1L METTL25B NLGN2 TMEM131 AOC2 GLB1L3 CLIP3 TNRC6C TRRAP GEMIN5 DUSP8 HEATR5B PACRGL ZBTB7C WDR82 FMOD SLC4A1AP S100A3 RUFY1 SPHK2 ESD PDCD10 PFDN4 HSF2 SH3RF3 TMC7 CIAO2B FUBP1 MRPS28 COX4I1 SIGIRR HGH1 UBXN2B
Column: 7945884.f3.pdf-126-ENSG00000163521
Caption: Table S3: information for the RNA-seq of dBET57 in this study  Click here for additional data file

Genes (36): ADD3 SRPK1 GDE1 OBP2A SLC12A6 STK32A TRMT6 CYP20A1 ACTMAP RAD23A SCAND3 DCAF10 KCNC4 GATAD2A RBM7 ZCCHC9 TRIM44 TRIM41 RNF149 CNTN2 SWAP70 C15orf40 PPP4R3B ACER3 TRIM29 PKMYT1 DZIP3 INSR SMAD7 ANKZF1 CD4 BST2 RMND5B ERH TTC33 ZNF419
Column: 7945884.f3.pdf-127-ENSG00000198522
Caption: Table S3: information for the RNA-seq of dBET57 in this study  Click here for additional data file

Genes (36): PPP1R9B ZNF415 JAKMIP3 SSX2IP SOWAHC DAP3 PEX3 C12orf76 RNF115 NSUN2 ASIC3 ALDOC ZNF460 ZNF616 TBC1D14 ASAP2 DDX54 ABCC10 GASK1B OIP5 SERAC1 PTS ITPRIPL2 FIG4 CNOT1 FRMD5 MAPKAPK5 SLC35G2 TMEM67 PDHX TAF1D RBL2 LYSMD1 PHPT1 BICD2 RAB35
Column: 7945884.f3.pdf-128-ENSG00000175279
Caption: Table S3: information for the RNA-seq of dBET57 in this study  Click here for additional data file

Genes (48): SEPTIN11 DDX60 RAB3D TM6SF1 GFER RNPEPL1 TCEA2 PRIMPOL ATOH8 PARP4 NDEL1 TRAF7 PIGV CNRIP1 PPP2R5E GGT1 SLC25A44 BORCS7 ZNF853 ISL1 MIS18BP1 SLC31A1 KBTBD4 EZH1 EPB41L3 SLC8A3 NDUFB5 CDK5R2 PITRM1 LLPH HELZ NAGLU TAF6L EGFL7 PCDHGB7 NDUFS7 PSEN2 RPL37A GK5 CACFD1 RPL39L OSGIN1 ZNF454 NR2C2AP PCDHGC3 CCDC40 EVA1C WBP4
Column: 7945884.f3.pdf-129-ENSG00000236698
Caption: Table S3: information for the RNA-seq of dBET57 in this study  Click here for additional data file

Genes (42): STAC2 ITGA2 H4C8 DNAJC24 SLC9B2 SMAD4 CKMT1B CNNM3 HAUS8 THAP11 ATG12 ZNF256 TMEM256 ZNF286A GTF3C2 RICTOR ZNF428 ADNP2 ZNF879 COQ6 ITPK1 ATG3 SNAP23 H2BC7 TRIM4 MRPL24 BRICD5 VPS37D RECQL5 KCNH6 PABPC1 PANK2 TDRD1 TOR1AIP2 ELOVL4 STK33 ATOSA KDELR3 HAUS5 SPIN1 TLE6 PFKP
Column: 7945884.f3.pdf-130-ENSG00000006744
Caption: Table S3: information for the RNA-seq of dBET57 in this study  Click here for additional data file

Genes (47): LPAR3 WIPF2 RAB5A MDK KIAA1328 LSM3 ZNF408 ANGEL1 ING2 WDR37 CADM1 MPZ MAP10 LPIN2 NUDT9 USP36 MTIF2 OGFOD1 PFKFB2 AKT1 STX2 GCSH PPA2 FAM111A DNAAF5 IL1R1 RPS27L ZCCHC18 PPP1R3D LRRCC1 TMPRSS5 HSPE1 ST6GALNAC4 RGS4 KCNH1 CNPY4 BPNT1 ZDHHC4 DNAAF9 FAM124B FAM114A1 ATP13A2 RAB40C RELA TOR2A RMND1 PI4K2B
Column: 7945884.f3.pdf-131-ENSG00000117676
Caption: Table S3: information for the RNA-seq of dBET57 in this study  Click here for additional data file

Genes (44): RNF145 ST3GAL4 PHKA2 HVCN1 YIPF3 SPATA7 ZNF595 PILRB FXR2 CPNE2 MOCS1 DIP2B BLTP3B PIEZO1 HLA-C DERA PIGG ATP6V1G1 RAF1 GPHRB RET SAXO5 PHRF1 DDX6 MAF1 SMKR1 LAPTM4A GTF2H2 FILIP1 RINT1 RAB31 CPSF1 WDR44 FMC1 KCTD5 PRKCZ ABHD17C DCUN1D1 THSD4 CAMKMT ISCU BCL3 ERVH48-1 DARS1
Column: 7945884.f3.pdf-132-ENSG00000168615
Caption: Table S3: information for the RNA-seq of dBET57 in this study  Click here for additional data file

Genes (48): RIOX1 TMA7 PSMC6 ABCC2 DNALI1 CAND1 NRXN2 ADPRH KLHDC1 BUD13 MGRN1 ITFG2 ANKRD26 DFFB SUSD1 ATP8B2 CCDC150 LSG1 BAHD1 FN1 ZNF398 AGO3 ADGRD1 LOXL1 MIER2 CENPK LARS2 FBXL5 RBM8A TNFSF18 ZBTB48 CSTF2 FHL3 STARD8 AK4 SPECC1L SMIM11 UTP14A TRAPPC2B TMEM234 CDIPT ZSCAN30 CDK20 RELL2 ATP5F1B LTK STAU1 FGGY
Column: 7945884.f3.pdf-133-ENSG00000158220
Caption: Table S3: information for the RNA-seq of dBET57 in this study  Click here for additional data file

Genes (47): PLTP KPNA4 DHRS1 KCNJ9 ZNF639 NXPH1 SLC2A1 CENPQ DUSP22 LDLRAD3 NVL CENPS-CORT CDC16 CCDC77 E4F1 RPL39 LIMCH1 PDZD8 RHBDD1 TRIQK RNASE4 USP15 VASP PACC1 TRMT61A KICS2 TK2 DXO UBA5 ZFP3 LIMK2 POLG2 BOP1 DNM1L GOLGA7B EIF3H ADGRG1 LRRC66 CAPS2 ORC3 GNA12 DEPDC5 SERINC3 CDK12 POLR2B SMAD1 SET
Column: 7945884.f3.pdf-134-ENSG00000139722
Caption: Table S3: information for the RNA-seq of dBET57 in this study  Click here for additional data file

Genes (43): LIN9 DPCD FOXP4 VPS28 ROCK1 NUP35 SORCS2 ZNF747 KCTD9 KBTBD6 KRABD5 MRPS14 BMP1 REEP6 ZFR ZMYM4 ERMAP KCNC1 BTBD1 NFKBID URGCP ALKBH4 FAM220A SMIM15 TMEM33 DNAL4 ENDOG CTSH C6 HTATIP2 ZNF512B ATG101 AP1G1 DIS3 TULP3 SLC13A4 FTL SERP2 RBM45 SLC25A53 MLLT1 MEST NBPF26
Column: 7945884.f3.pdf-135-ENSG00000169914
Caption: Table S3: information for the RNA-seq of dBET57 in this study  Click here for additional data file

Genes (46): ZNFX1 PI4K2A TMEM225B TMED1 SLC8A2 BCL7A LMLN MMAA CSK ZNF707 ZNF385D TENT4A H2AC16 PARP11 DYNC1LI1 ZNF263 ZNF780A GOLGA2 RSKR CBX6 TBC1D1 RPA2 CHCHD2 ARHGEF6 IMP3 STARD3 EMSY RDM1 STK25 CUEDC1 E2F2 GAN SEC16A PDCD11 TNIP1 CYP4V2 H1-5 ACAA2 SPATA6L CSNK2A3 ZNF100 CHCHD4 IL17D RELCH RPGRIP1L ZNF239
Column: 7945884.f3.pdf-136-ENSG00000169885
Caption: Table S3: information for the RNA-seq of dBET57 in this study  Click here for additional data file

Genes (38): MTF2 IFI30 SPTBN1 GSTM2 KBTBD8 PLAA ZNF710 RASA1 PHF6 CFAP300 OPA3 TENT4B BCORL1 NRARP NOCT INPP5A H2BC15 FERRY3 SLC11A2 ZNF260 CLCNKA ARFRP1 PPP1R3F EIF2AK4 ANXA5 DBR1 SMAP1 MANBAL ZNF17 PSMB8 RBM24 FHIT NINJ1 CAMTA2 RPL23 PNP CACNA1B CCZ1B
Column: 7945884.f3.pdf-137-ENSG00000187535
Caption: Table S3: information for the RNA-seq of dBET57 in this study  Click here for additional data file

Genes (44): CDK17 CHRFAM7A ARL6IP4 HMGCS1 TIPIN U2SURP CFAP20 STX18 MAPK9 SRXN1 GINS1 WASHC3 DCTPP1 TOM1 SLC39A10 ZSCAN5A EIF2S3B PCDHA8 RAB22A ZNF236 GMPS TPD52L1 UBA3 PWWP2A CRADD PPP1CA HDAC8 SDHAF3 FLNC SLIRP MIER3 CRIP1 RSRP1 LANCL1 TRADD PDCD4 MRPS17 ZNF107 CYP1A1 BAG1 UBXN7 ELOVL6 ACOX3 IL18BP
Column: 7945884.f3.pdf-138-ENSG00000133250
Caption: Table S3: information for the RNA-seq of dBET57 in this study  Click here for additional data file

Genes (39): BUD31 CCDC102A DCTD DPY19L4 MAP7D2 CXXC5 DUOX1 CTU2 POMT1 PEX39 SUPV3L1 EYA4 GTPBP6 SNAPIN ARL8B TPD52L2 TMEM59L DBI MTMR6 CCDC174 SIDT2 CWF19L1 MMAB PHC1 CDKN2B CERS4 UROD NAB1 MFSD6 MRTFA TMX1 PROB1 POFUT4 GARNL3 PHLDA2 TPCN2 TSC22D1 PEX14 CD163L1
Column: 7945884.f3.pdf-139-ENSG00000174469
Caption: Table S3: information for the RNA-seq of dBET57 in this study  Click here for additional data file

Genes (43): CELF5 CABYR ANKH GSTM3 NDUFA5 MAN1A2 SPCS2 ARPIN LYPD6 GOLGA5 RRP1 GUCD1 PTGES INTS7 ACTN4 CMTR2 PRDM5 MYBBP1A ZNF850 DDX46 MIA3 AQP6 CTNND2 CTDSP1 OTUD7B ACACB SARDH SUZ12 BTBD3 TBC1D22B ZNF594 ZSCAN29 GALNS TIMM50 C1orf52 CTNNBL1 ZMAT5 CCDC28B PTPN9 SCRN2 ZNF711 FAM193B HNRNPK
Column: 7945884.f3.pdf-140-ENSG00000227078
Caption: Table S3: information for the RNA-seq of dBET57 in this study  Click here for additional data file

Genes (41): H4C4 DCST2 PABPC4L PEMT LACTB2 POLD4 ZNF513 CTSL LDHB BCAN TBC1D5 METTL5 AFMID BEND3 LAT2 MKRN2 EXOC6 LOC102723553 ANKRD10 ANO10 TSPAN14 OSTC NAXE HUWE1 ASTE1 SMCR8 CACNG7 PRPF18 CCDC137 MSMO1 FOXO3B COX6B1 PKIB CEP70 DCAF4L1 TPM1 S100A9 UBA52 ACVRL1 MOB2 ZNF41
Column: 7945884.f3.pdf-141-ENSG00000198597
Caption: Table S3: information for the RNA-seq of dBET57 in this study  Click here for additional data file

Genes (38): ROMO1 NDUFAB1 TMEM126B PAM16 TFIP11 GABRB1 CCDC120 SCAF1 SLC27A1 HMGXB3 BCAS4 USP19 TMEM115 PCMT1 TAF1A RNF113A EPM2A ACSF3 MBD2 HYI RNH1 ACRBP RABEP2 TMTC2 FAM78A ATP5F1E PPP6R1 TMEM185A CCR10 PIP4K2B RPS3 PEX12 MIS12 FTO LASP1 SELENOM ZYG11A BCKDHB
Column: 7945884.f3.pdf-142-ENSG00000272798
Caption: Table S3: information for the RNA-seq of dBET57 in this study  Click here for additional data file

Genes (44): SFPQ GPATCH2 SLC68A1 NPC1 AKR1B1 MTFR2 MDH1 TM4SF4 ADAMTS17 TIMM10 HPS6 HOMER1 PRKRIP1 ATP7A RB1CC1 NAIF1 MAST1 MELTF PSME2 ZNF782 FYN ZNF559-ZNF177 QSOX2 HARS1 SYNJ2BP TMEM216 ACSS2 ZNF200 DUSP18 HDAC2 RNF111 ELK4 EIF3J CNTF ZNF343 PFN4 GPM6B TMEM150A ZNF112 CD164 FER PTRH2 PVR STAT5B
Column: 7945884.f3.pdf-143-ENSG00000179277
Caption: Table S3: information for the RNA-seq of dBET57 in this study  Click here for additional data file

Genes (45): VAPB SAMD13 RAB33B SPOPL UCHL1 SLC35E2B PPM1M MCC NAT14 CAB39L SLFN5 TEX264 PDCD2 SMIM26 SEC13 COX5B JMJD4 CLDN15 ARF1 ZRANB1 APBA1 COPS4 DENND5A USP31 TXNL4B METTL16 ARMC8 GPR135 PGBD2 PIAS3 PCGF1 S100A8 INTS6L PDCD6IP MVP TMEM151A ARHGAP10 ORC4 TRIM56 PTPN20 ANKRD39 COPG2 AKIP1 OSBPL9 TPST2
Column: 7945884.f3.pdf-144-ENSG00000164406
Caption: Table S3: information for the RNA-seq of dBET57 in this study  Click here for additional data file

Genes (36): ZDHHC16 KLC4 IVNS1ABP COL27A1 STXBP1 FBXL3 GARRE1 SMC5 FAN1 HEATR5A VPS50 SLC27A5 PPP1CC ATXN7L3 CCDC89 TRIM3 TXNDC16 SMG1 AMACR ARHGAP35 MEX3C ZKSCAN2 PROCA1 DGAT1 CMTM4 B3GNT9 PAX6 GPANK1 NR0B1 PCDHA2 ACOT11 LBX2 OPA1 TTC7A MACO1 CASP7
Column: 7945884.f3.pdf-145-ENSG00000100429
Caption: Table S3: information for the RNA-seq of dBET57 in this study  Click here for additional data file

Genes (40): ACTRT3 PPP2R2A TONSL LSR EID2B ZKSCAN5 NFKBIZ CPEB3 TSLIG1 LLGL2 PPP1R21 TUBGCP3 TEX36 ALPL FUT8 CNOT9 MUL1 ERV3-1 GGA1 HROB MAB21L2 UBFD1 WDR31 CCNDBP1 KBTBD3 TMEM187 ZXDA SIRT1 RUNDC3B USP53 DHRS7B H2BC6 MICU2 UBE2Q2 FZD3 TTC28 FANCL SPICE1 YJEFN3 REST
Column: 7945884.f3.pdf-146-ENSG00000198492
Caption: Table S3: information for the RNA-seq of dBET57 in this study  Click here for additional data file

Genes (42): TSHR TSTD2 KLRG2 LRRC59 MAN1B1 ATP6V1C2 NALF1 TBCEL CEP135 WDR46 SNRPC SNAP29 USP9Y DMWD IFT22 GOLGA8B RNF213 ASF1A FKBP7 MICAL2 CERCAM NBPF12 TMX2 MRPS21 PNO1 ZNF691 CFAP36 GCOM1 HTN3 EOLA2 ZNF14 TREX2 TOGARAM1 PARD3 EAF1 KLHL22 HEXB SYDE1 SRP19 RPF1 SECTM1 ZNF10
Column: 7945884.f3.pdf-148-ENSG00000187860
Caption: Table S3: information for the RNA-seq of dBET57 in this study  Click here for additional data file

Genes (43): MAP3K2 DNAH17 LRWD1 OCEL1 SYS1 TRIM74 ZNF300 WDR13 MYO5A TRMO DDX3X CCDC149 TCEAL8 SMAGP DGKZ SERPINF2 GIGYF2 MANEAL TAF1C RNF166 HMGXB4 PKN2 VPS13B LGR4 SAMD14 RAVER2 FAM86B1 PMS1 GAS2 HNRNPM AP4E1 GPSM2 AGPAT2 SIX5 PRDX4 HIPK3 COPRS ST20-MTHFS PUS3 TIMM8A LIX1L UBIAD1 MAP3K10
Column: 7945884.f3.pdf-149-ENSG00000133119
Caption: Table S3: information for the RNA-seq of dBET57 in this study  Click here for additional data file

Genes (44): EIF5 ZNF208 WWC3 HCN2 TTC38 PXYLP1 SLC39A9 AFTPH C17orf58 TBC1D25 BLTP2 DPH7 ABI1 GPR153 R3HDM1 U2AF1L4 DLGAP4 NUP85 NFRKB CYP7B1 ZNF789 PRKCE YBX3 KRABD3 LDHA EMG1 TEF BCL2L2 ASB13 XRRA1 DPM2 COXFA4L2 CLSTN1 CDH18 PRKCD TBC1D10C MAP4K5 PGAP4 AAAS PPIP5K1 TRAPPC14 ZNF25 CEPT1 HBEGF
Column: 7945884.f3.pdf-150-ENSG00000085514
Caption: Table S3: information for the RNA-seq of dBET57 in this study  Click here for additional data file

Genes (45): UCHL3 ANKDD1B ARL13B RBM38 MTCP1 TATDN1 FBXW7 METTL15 UQCC6 UBOX5 SLC49A4 CISD1 SLC15A4 JMJD8 NEK11 PHYHIP HGFAC ABCC8 GPATCH3 BNIP1 RPL35A APRT ZNF653 PRMT7 ZNF721 SPRED3 PLPPR2 GTPBP10 VAC14 ADAM17 RBM17 ZNF106 NUP54 RWDD3 ATXN3 C19orf25 TNKS2 ZDHHC20 KCNN1 ZNF79 CPAP N4BP1 NRIP2 SAFB2 MRPL16
Column: 7945884.f3.pdf-151-ENSG00000173141
Caption: Table S3: information for the RNA-seq of dBET57 in this study  Click here for additional data file

Genes (34): DPP8 FBXL8 PRPF8 SH2D3C IQSEC1 SUCLG1 BKGD SCN8A ZCWPW1 SLC17A5 MMP11 IL17RC RENBP BRWD1 TMCO6 CEBPZ AUH PSMG1 NHP2 MAPK11 ABHD8 TMCO1 ELP3 NDUFB11 POLD1 C1QL1 COPS2 HSF2BP TUBG2 RSU1 AARS2 C8orf82 LIN54 FNTB
Column: 7945884.f3.pdf-152-ENSG00000148943
Caption: Table S3: information for the RNA-seq of dBET57 in this study  Click here for additional data file

Genes (43): ST3GAL2 ZNF556 MACROD1 FBXW10 ZNF268 MRPS33 NPPA DCHS1 GAB1 CCNG2 ARIH1 DHX33 MTMR12 RPS28 RNF227 TBL2 SETD6 FEM1A PLEKHA5 ZNF250 FLACC1 HNRNPC ZNF546 SIN3A TERF2 PRKD3 TMEM170A PCDHB10 TRIM65 DEFA3 PRELID2 DNAAF1 TRIM39 TANK MITD1 LRCH2 H2BC9 PSPN PSMD8 ZDHHC22 TBL1X TXNRD3 ZNF676
Column: 7945884.f3.pdf-153-ENSG00000254682
Caption: Table S3: information for the RNA-seq of dBET57 in this study  Click here for additional data file

Genes (36): MINPP1 SASS6 RBBP9 ZNF197 CEP20 COA1 GSDMB ABCF3 TADA3 INVS FBXO46 RCSD1 MCMBP NPRL2 TMEM167B NAP1L4 ASIC4 MIDEAS RP9 RALA CRPPA PIK3IP1 MICU3 ZNF154 FKBP2 ASB7 GAREM1 XPR1 DLD DVL2 GPR176 TMEM35A LYPLA2 ADAT3 AFF2 SLC9A5
Column: 7945884.f3.pdf-154-ENSG00000130669
Caption: Table S3: information for the RNA-seq of dBET57 in this study  Click here for additional data file

Genes (43): DHX9 RAB1B GSDME MAP4K3 ATP8A1 PAPOLA ING4 BRF1 H2AC12 NPIPB7 SPMIP1 TMEM116 INPP5K PTTG1IP PNN MTRR SHKBP1 PLD5 ZGPAT PEX11G BLOC1S6 SYNRG RO60 TRIR KRI1 SLC35E4 MRPL48 SAYSD1 SNU13 PCDHA9 KLLN UQCC3 NDC1 ATG9A TTC5 RRP1B GPATCH1 SAT2 ZNF285 ACER2 UBE2D4 FUNDC2 PAK2
Column: 7945884.f3.pdf-155-ENSG00000204435
Caption: Table S3: information for the RNA-seq of dBET57 in this study  Click here for additional data file

Genes (40): SLC25A42 ELAVL3 CHD4 ZNF774 TIMMDC1 HAGH ZNF439 SLC38A7 HOXC5 ASRGL1 CD2BP2 WASF1 NIPA2 B3GNT4 IRF2BP1 ATG4D NOVA1 ADAM19 NUDT2 ZNF335 NICOL1 MCM9 IFITM10 CC2D1B ELL NOMO3 BEX3 SLC9A3 GYPE RFNG NMRK1 NUDCD1 LIME1 ATAD3B RTL6 REPS1 PGF ZNF839 CYP2U1 MRPL39
Column: 7945884.f3.pdf-156-ENSG00000260418
Caption: Table S3: information for the RNA-seq of dBET57 in this study  Click here for additional data file

Genes (45): MTRF1L TCEAL3 NKX3-1 FBXW9 ZNF18 ZRSR2 SMARCD1 TNK2 NCK1 AZIN1 SCX FAM53B DENR RTN4R STAT6 HYPK CFDP1 MAP3K8 WDR89 ADAT2 SIRAL2 GNAQ PRMT9 TRO PLEKHH3 ALDH16A1 ATG14 CRNKL1 RNMT MAP2K1 TUSC2 ZNF865 SLC25A1 RHEBL1 DHODH DNTTIP2 ICE1 DNAJC28 PNPLA3 PROCR CLUH INTS9 NGF C1S CEP85L
Column: 7945884.f3.pdf-157-ENSG00000198399
Caption: Table S3: information for the RNA-seq of dBET57 in this study  Click here for additional data file

Genes (43): HSPA13 STKLD1 SRPK2 NEMP2 CREB3 LMTK3 BRI3BP COPB1 GALE TGFBR2 POLK VSIG2 CALCOCO1 PGLS DDAH2 ZNF726 RPL12 VAPA CRHR2 CALHM6 HSBP1L1 MAP3K13 CHMP4B POLR1E GET3 ARLN MTFR1L IL12RB2 LOC730098 DNER CLVS1 AUNIP UNG NEK7 CCBE1 MAP6D1 ARMH1 SRRM1 UQCRB SDC2 CD99 PDK3 THAP2
Column: 7945884.f3.pdf-158-ENSG00000116954
Caption: Table S3: information for the RNA-seq of dBET57 in this study  Click here for additional data file

Genes (39): ATG13 G2E3 RAD18 LONRF3 LSAMP DDR1 ST8SIA1 DAB2IP PNCK EIF5A2 SYCE2 CHPF SRP72 NFS1 MTRES1 LRRC58 NPIPA9 GABPB1 IL7 MAPK6 NOL12 PKD2L2 SNRNP40 CD83 TCF20 TRIP12 RAB11FIP4 RBM15B TTC8 CARD14 ZNF157 BCL10 NUDT19 DNAJC17 ZNF510 SERTAD3 EHMT2 SLC9A8 ZNF700
Column: 7945884.f3.pdf-159-ENSG00000239521
Caption: Table S3: information for the RNA-seq of dBET57 in this study  Click here for additional data file

Genes (37): LIPT1 KCTD18 FKBP1C RCC1L ZBTB6 WDR88 CCDC47 YME1L1 EHD2 AFG2A TFAP2D CHRM4 ROM1 PPP1R14A FOSL2 MAP2K2 ZNF805 POLE2 VAMP2 KLHL17 LPIN1 SLC50A1 SEMA7A ABRAXAS2 PLLP RGS20 POMK SMARCA5 CRYGD R3HDM2 VOPP1 LOC102724023 USP37 RETREG3 ZNF426 TRAF6 RPL27
Column: 7945884.f3.pdf-160-ENSG00000184669
Caption: Table S3: information for the RNA-seq of dBET57 in this study  Click here for additional data file

Genes (41): TMTC3 LSS ANKRD37 PLEKHG3 HIC1 GADD45G LCOR PGBD4 CFAP276 PCBD2 NDFIP1 RGL2 NOSTRIN IL27RA CYLD RALGAPB TMEM178B SPATA24 RAD51D TBP NDUFA3 PCDHA5 PLA2G4C MPV17L PPP1R12A ARRDC1 SEMA3E SLC30A6 IGSF9B LYPLA1 SERINC5 RAB9A TUBB4A MCCC1 CCNC MRPS23 AMBRA1 AGBL3 DTD1 ABHD6 CNOT3
Column: 7945884.f3.pdf-161-ENSG00000145147
Caption: Table S3: information for the RNA-seq of dBET57 in this study  Click here for additional data file

Genes (39): IRF9 BCLAF1P2 RBM34 GNG8 PSTPIP1 GBE1 USP32 VASN IFT52 LCORL RBM41 CDK8 TADA2B VPS33A ZGLP1 C1orf56 KATNAL1 MLF2 TAF1B HIPK1 AGAP3 C3orf38 FBXW5 H4C11 DAZAP2 C2orf76 CLTB MIF4GD FANCC DCUN1D3 LDOC1 RPL18 SNRNP35 C10orf143 UBB FBXO4 PDCD7 LRRC46 SLC25A33
Column: 7945884.f3.pdf-162-ENSG00000278948
Caption: Table S3: information for the RNA-seq of dBET57 in this study  Click here for additional data file

Genes (43): MRPL30 WDR75 LMAN2L ACYP2 SNX4 RBL1 LSM8 FAM227A FAM174A TRAPPC8 FAM177A1 STBD1 CIRSR FOXO1 SLC25A4 SLX4IP ARL1 EIF4ENIF1 IPO13 BCR THEM4 ATP5F1C EHBP1L1 LRRC61 DMAP1 PIERCE2 COMMD8 PCDHGB2 TIMP1 RWDD1 INPPL1 DERL1 FNIP1 USP51 WWP1 TYW2 RAB8B TRIT1 PRRC2C EBF3 PHYHD1 KLHL36 EFNA5
Column: 7945884.f3.pdf-163-ENSG00000275724
Caption: Table S3: information for the RNA-seq of dBET57 in this study  Click here for additional data file

Genes (44): TSPAN10 GOLGA1 NEURL2 SRFBP1 GLB1 ZNF234 CSTB ZNF830 NOSIP CDADC1 ING1 ZNF836 TMCC1 GRTP1 P2RX3 MTF1 C19orf53 ADPRM FMN2 KDM5A MYPOP NELL2 RPS6KA3 RANBP9 TEKT2 PAXIP1 RBBP8 GSTO2 TRPV1 CTF1 GYG2 PGRMC1 NPIPB4 CREM KIF1C ST6GAL2 ZC3H15 TP53TG3C DCK BCCIP PRSS58 HIGD1A UBR4 CLCN5
Column: 7945884.f3.pdf-164-ENSG00000229809
Caption: Table S3: information for the RNA-seq of dBET57 in this study  Click here for additional data file

Genes (44): ATXN1L DGKE RUVBL2 BLTP1 TBC1D3D ATP7B SNRNP200 ARNT HEXA EVA1A CASP9 YIPF6 MEF2A CFAP298-TCP10L RNF122 PROX2 MPHOSPH8 ZNF646 ARFIP2 EMILIN2 F11R CWC25 SETD9 GCNA ZNF892 NDUFAF8 KCNK1 RALGPS1 TSPAN6 SUMO1 H3C1 JADE3 PCDHA13 SPACA9 AGFG2 KCNK12 D2HGDH FADS3 DTNBP1 ZNF585B PDZRN3 NEUROD1 NDUFA8 ORC1
Column: 7945884.f3.pdf-165-ENSG00000167981
Caption: Table S3: information for the RNA-seq of dBET57 in this study  Click here for additional data file

Genes (37): EHD1 COX7C GABARAP DHX16 EWSR1 ELK1 SF3B3 LDAH CCDC180 DENND4C PHIP PCGF6 SGPL1 RIN1 P4HA2 RAD9A ZFC3H1 ZNF71 FAM131C TP53TG3F DHX36 DOCK9 RMDN2 NLGN3 UPK3BL1 AP3M1 RAB7A ANAPC7 ATF7IP PPP2CA MCAT MAGED4B AFF3 CUL1 COPS7B PLEKHO1 ERLEC1
Column: 7945884.f3.pdf-166-ENSG00000168899
Caption: Table S3: information for the RNA-seq of dBET57 in this study  Click here for additional data file

Genes (46): SDF4 SOCS6 ERMARD PHF2 GPR156 NCS1 PGK1 ZNF235 SLC25A46 IGHMBP2 JUP URM1 DDX56 WTAP DRD2 CPSF2 RIBC2 TSNAX NCEH1 PNKP DLGAP2 BNIP3 PIGP MZT1 CNGB1 GSG1L HPS5 FIP1L1 MCL1 APOL2 CHCHD5 PRR19 INAFM1 HADHB SDK2 LARP4B SHISA4 TCP10L CAPZB CCP110 RFT1 SEC61G PCDH15 ZNF891 CPLX1 PLPP5
Column: 7945884.f3.pdf-167-ENSG00000151413
Caption: Table S3: information for the RNA-seq of dBET57 in this study  Click here for additional data file

Genes (37): MRPL40 IER3 NIPSNAP3A PPP6C ARHGEF4 SPRYD7 ALKBH1 MTARC2 DHRS3 CDIN1 TMX3 GTPBP3 ADCY5 MED29 ELMOD3 LOXL2 TMEM185B MERTK LRCH3 CHPF2 TYW3 HPGD MGAT5 SHARPIN LGALS9 IKZF5 CEP95 NOL11 TNRC6A CDC26 TALDO1 HPS4 PLCD3 ZNF619 SLC39A4 HOMER3 DPP3
Column: 7945884.f3.pdf-168-ENSG00000261509
Caption: Table S3: information for the RNA-seq of dBET57 in this study  Click here for additional data file

Genes (42): ZNF254 PHAF1 POM121C MST1 ZNF790 CLHC1 INTS14 IPO7 MRPS22 CNIH3 RITA1 KLF5 ARL10 ALG1L2 DNAJC21 CSNK1G1 POLE4 TMTC4 TSPAN9 ABHD15 CROT ZNF124 ZNG1F STK38L PLEKHF2 SKIC2 RGPD6 STON1 CCNB3 ATP2A1 LIMK1 COPS5 PHETA2 ZNF623 ALOX12 DIRAS1 NUB1 PGAP6 SELENOI ARMC5 ZC3H12C TMEM63C
Column: 7945884.f3.pdf-169-ENSG00000235194
Caption: Table S3: information for the RNA-seq of dBET57 in this study  Click here for additional data file

Genes (40): KRTCAP2 NFKB2 SYT5 ENOX1 ZNF587 ACAT2 NOPCHAP1 KREMEN2 SELENOF FAM13B MRPS16 ZNF416 TTF1 TMEM97 PCYT1B ABHD18 KLHL35 ZBTB20 PPM1F SHQ1 POMT2 GEMIN6 RNF220 CTHRC1 RBM6 GPRASP3 VWDE MRPL20 ZNF821 WDSUB1 FERMT2 NUDT14 HCFC1 ARHGAP44 ACSM3 GRK2 NR2F2 SDR39U1 LMNTD1 CHMP5
Column: 7945884.f3.pdf-170-ENSG00000177181
Caption: Table S3: information for the RNA-seq of dBET57 in this study  Click here for additional data file

Genes (37): MYORG RAB4B CCDC159 OLFML3 CTDP1 CRIP3 NHLRC3 TRMT13 ZSCAN2 ADORA2A VAMP8 COQ8B MARK3 ITIH4 DNAJB4 GRHL1 METTL14 EFCAB7 GNPTAB SPATS2L HNRNPA1L2 DNAJC16 TTC39B HR NFU1 ZNF780B ICAM3 FLYWCH2 CDC6 PBX3 CYP2E1 AP1S2 GARIN1A ATP2B1 TOR4A TRPT1 RTCB
Column: 7945884.f3.pdf-171-ENSG00000105072
Caption: Table S3: information for the RNA-seq of dBET57 in this study  Click here for additional data file

Genes (35): POC5 PET117 PKNOX1 SLC44A3 RAB24 CPVL MTRFR CILP2 HS3ST5 SARNP RCE1 OTUB2 WBP11 ISY1 TOMM40 GUCA1B KRT19 ZNF852 BAZ2A CEP19 NSMCE1 NME7 ETNK2 RAD52 ATP6V0C CITED1 LNX1 SRSF7 LRR1 ZCCHC2 PLSCR1 H3C12 CHORDC1 PDE6B SHLD3
Column: 7945884.f3.pdf-172-ENSG00000137880
Caption: Table S3: information for the RNA-seq of dBET57 in this study  Click here for additional data file

Genes (41): VMA22 SLC16A4 ITGA7 GLRX3 PLS1 WIPI1 VARS1 SLC16A10 B3GAT1 ERFE ZMYM6 NSUN5 FBXW10B CFAP119 FAM76A PIM1 ISLR VAT1 ZNF746 ANAPC15 MYG1 HSD11B2 SBK1 ARL2 TXNDC5 POLRMT CHST14 ARPC5L LRRFIP1 JUND RNF11 SNAPC2 MAP1B TSGA10 ITGA11 MTCL2 CCDC78 MRPS9 FASTKD1 KCNIP2 ZNF524
Column: 7945884.f3.pdf-173-ENSG00000171044
Caption: Table S3: information for the RNA-seq of dBET57 in this study  Click here for additional data file

Genes (40): IPO11 CEP43 UCP3 LRRC43 ITPA ZNF875 RIT2 KRABD4 ELMO3 PIGO DAPK1 TP53TG3D SDK1 NUBP2 FAM50B RAB6B PRSS23 PCNX2 RAN SPMIP6 SF3B4 ZNF562 RADIL PSMB10 PTPN2 PPP4C RNF41 CIAO3 C8orf88 GOLM1 PML ZNF843 ZNF341 MAML1 KLRG1 TMEM109 PCDH20 EPOR ECHDC3 ZNF143
Column: 7945884.f3.pdf-174-ENSG00000280237
Caption: Table S3: information for the RNA-seq of dBET57 in this study  Click here for additional data file

Paper: PMC9691391 (part 3 of 4)
